Source: Rummagene, which extracts columns of genes from supplementary tables. Genes are given as human symbols even where the study used another organism, and not in the table's order.

Genes (28): A2ML1 A4GNT ACADL AQP4 BDKRB1 CECR2 CNN1 CNTFR CORT CPO EMID1 FBXW10B FRMPD3 GOLGA6L7 H4C1 KCNT2 KHDC1L KIF25 MME NKAIN3 PCSK1 RGS6 RIMS1 SARDH SEZ6 STXBP5L TAS2R43 TMCO2
Column: 41698_2025_946_MOESM1_ESM.pdf-0-Unnamed_0; 41698_2025_946_MOESM1_ESM.pdf-0-Gene

Genes (24): ARRDC1 CD74 CD9 CLU COL7A1 COXFA4 DAG1 DCBLD2 EFNB2 GPX7 HEY1 IGFBP5 LMO4 LVRN NPM1 PAIP2 PKP1 RBM24 RPL24 SOX2 SPARCL1 SPP1 TGFBI TMA7
Column: 41698_2025_946_MOESM1_ESM.pdf-1-Unnamed_0

Genes (38): ARRDC1 CD74 CD9 CLU COL15A1 COL7A1 COXFA4 CTSC DAG1 DCBLD2 EFNB2 FXYD5 GFAP GPX7 HEY1 HLA-DRA IGFBP4 IGFBP5 LMO4 LVRN MMP13 NDUFA2 NPM1 NPTX1 PAIP2 PCOLCE PKP1 PLCB1 PRSS23 RBM24 RNF145 RPL24 SOX2 SPARCL1 SPP1 TGFBI TMA7 UCHL1
Column: 41698_2025_946_MOESM1_ESM.pdf-1-Gene

Genes (8): CD109 CD320 CRIP2 HPCAL1 ITGA5 SLC1A4 TIMP3 TLE1
Column: 41698_2025_946_MOESM1_ESM.pdf-2-Gene

Paper: PMC12116786
